Source: Rummagene, which extracts columns of genes from supplementary tables. Genes are given as human symbols even where the study used another organism, and not in the table's order.

Genes (34): GNPTAB APC CHD7 PMM2 BTK FGFR2 ZEB2 CFTR ABCD1 BRCA1 NF1 POMT1 CRB1 FAS CD40LG F8 IL2RG HMBS MAK GK OPA1 EYA1 NT5C3A CLCN5 SERPINC1 ALMS1 LPL CASR SERPING1 BCHE BRCA2 HESX1 ATP7A MSH2
Column: v1.xml-Table_2-Gene

Paper: PMC3376660
